Paper: PMC12737100
Source: Rummagene, which extracts columns of genes from supplementary tables. Genes are given as human symbols even where the study used another organism, and not in the table's order.

Column: pharmaceutics-17-01607.nxml-Table_2-Formulation_Code; pharmaceutics-17-01607.nxml-Table_5-Formulation_Code
Genes (7): F2, F8, F3, F5, F7, F9, ATP5PF
